Source: Rummagene, which extracts columns of genes from supplementary tables. Genes are given as human symbols even where the study used another organism, and not in the table's order.

Genes (15): BBS9, C12orf57, C2, C3, C4A, C5, C6, C7, C9, ID1, NUCLEOLIN, PLAC8, POLR3H, SUPT20H, TBL1XR1
Column: v1.xml-Table_A_1-Participants_1_25

Genes (11): BBS9, C12orf57, C2, C3, C4A, C5, C6, C7, C9, PLAC8, SUPT20H
Column: v1.xml-Table_A_2-Participant

Paper: PMC9532464
